Source: Rummagene, which extracts columns of genes from supplementary tables. Genes are given as human symbols even where the study used another organism, and not in the table's order.

Genes (206): RGCC CYP3A7 TAS2R10 OR11H7 OTOGL OR5M10 OR2L8 LRRC3 OR2M7 HNRNPCL4 DPY19L4 OR1S2 RUNDC3B OR4F15 NUFIP2 POTEB OR5D13 UBE2L6 PABPC1L PLGLB1 GRM3 SMG1 ZNF37A STK31 ERV3-1 LPCAT2 CENPE KCNU1 DOCK8 KRTAP8-1 CASP1 ABCA10 CXCL10 MINAR2 CCDC80 BTG3 GPR63 ASAH2 ADAMTS16 CLDN1 LATS2 CNTNAP3B CT45A5 RRH CCT7 KDM1A PTPRM OR2T1 GLIPR1 STAT4 MBNL1 TAAR2 ZNF583 MARCHF8 TMEM236 OR4B1 COL12A1 OR4N2 TAS2R39 OR5B2 TSHR CYLC1 ODF2L PSD SLC26A3 CT45A3 S100A2 SPACA1 STXBP4 CCDC112 CP OR52A5 EFCAB3 FNDC3B OR4Q3 DUX4 REPS2 RIMOC1 GPR141 CT45A9 TP63 EARS2 PPARG CDH10 OR10A5 RPS19BP1 ADCY3 CT45A8 OR6C68 LRRC34 AMPD1 IDH1 TSNAXIP1 AADACL2 FAM20B OR1C1 H3C10 AMY1A UPF3A OR51A2 FILIP1 ANXA1 FGF7 KRT15 MIPOL1 OR2J2 PLCZ1 PIK3C2G ZNF875 IFI16 OR4K14 OR10C1 COPG2 OR5I1 CT45A10 TRHDE LIPF OR10J5 OR11H4 KLRC1 MPHOSPH10 EHHADH CADPS ALAS2 EDDM3A RIF1 KRTAP5-8 PPP1R16A OR5V1 OR2T4 MYDGF OR2A12 ADAMTS9 REG1A GPR85 CSN2 EIF3L EGFR ADGB CT45A7 LGALS3BP TSHB OR4N5 DEFB106B AOAH DBNDD1 MECOM DPYD TRIM49B RIMS2 QKI OR4M1 DEFB114 OR2M3 CACNA1H HNRNPCL3 IFNE TULP4 SPACA9 RSPH1 HPGDS CT45A2 TMEM207 COLGALT2 AKR1C3 STAMBPL1 CHRFAM7A CCDC178 PRKAR1A ABCA6 CDC20B TCF4 RHBDL1 GABRG2 BMP2K HOXC11 NEUROD2 CDH18 TAS2R46 RASGRP3 OR4C12 ZBTB9 OR1S1 OAS2 ADAMTS19 XAB2 DAB2 CSRP2 SUCNR1 OR4F17 MEF2C CT45A6 OR4C5 RPRD1B OR2J1 DEFB126 OR1L4 ARHGAP15 HLA-B LGALS16 TAS2R42 OGDH TTC6 OR11H1 DENND1B GARIN6
Column: 41598_2024_63804_MOESM3_ESM.xlsx-MCF7_24_hours_p_i-Gene_Symbol

Genes (280): NUFIP2 KDM6A OR8A1 SREBF2 OR4K14 CT45A8 ZSWIM4 RO60 NIPBL NPIPB3 OR1S2 SACK1G C1orf35 HSPA2 FXR1 OR5D18 CT45A1 OR2L5 OR52N4 H2BC13 SIPA1 TFPI OR2M5 PTX3 PKHD1L1 PPM1G NPIPB15 DYNC2H1 OR52E2 CP OR2J1 H2AC15 POLE3 CERK H6PD CENPU RFX6 CKAP4 MED16 NFIC OR8G1 LATS1 SPIRE2 H3C10 TNRC6A EXT2 RPGR ADGB PRKAR1A NOX4 CT45A7 NGEF LIF OR2M3 RFC3 TACR3 PDAP1 SCRIB OR2L3 FH PPP2R2A PTPA H2AC13 TMEM62 STAT4 TTC6 DNTTIP1 ALDH9A1 AASS EREG DMPK AKAP9 MEOX2 CENPE ZBTB20 NPIPB6 SMC4 PKIG HILPDA OR5V1 TPI1 SLC7A11 OSER1 TVP23B ZFAND2B CLEC2A XTBD1 TAS2R46 SEMA7A IWS1 OR4Q3 IFT46 HSD17B1 TCF25 AXIN1 CASP5 OR11H1 OR7A5 ADCY3 TRIM59 OR14A16 SFPQ PRMT5 BICD2 CCDC102A CT45A5 CCDC85B MSI2 DYNC1LI2 LZTR1 BOP1 OR5D14 OR52A5 CT45A10 CXCL10 ADAMTS19 PPP1R16A HEG1 NUP205 OR5M10 CCDC85C LPCAT2 GIPC1 OR8J3 NKTR CHRFAM7A PATE2 MBD2 PSMD2 HPGDS SLBP TRIM65 MEAF6 OR2J2 LPXN OR4F17 SLC30A7 OR51A2 RIMS2 ITPRIPL2 OR1S1 CHST3 H3C11 SLC25A22 ID3 ZNF91 AARD NHERF1 EIF3L RARS1 ZNF638 BMP2K ACTB OR10A6 SPAM1 RGMB OR52N1 TDP1 TIPE1 SCOC GPR141 RPN1 BPTF ZFX CHAD MACROH2A1 ZNF71 DLD OR10J5 OR2M7 TOR4A SLC1A5 SMG1 PNPLA2 STK31 PLA2G4A STRIP2 OR4C12 ANKRD31 DOCK8 VPS51 RUNDC3B ACAT1 F11R IFI27L2 NADK EIF3D MIPOL1 ODF2L C11orf65 CYLC1 XAB2 NPIPB11 JAK1 NELFB EVI5L AGAP5 EIF4H MED13 CSPG4 CASP12 HACL2 RTCB AGAP4 MLLT1 CAVIN3 GPS2 MCM9 GNPDA1 RGPD5 ZSWIM9 PIK3C2G RAB11FIP5 SLC25A46 PDHA1 PTDSS1 DEFB114 RAB8A OR10C1 PLPPR2 MECOM CT45A6 SORD AGAP6 PRKCB RAPGEF2 OR52N5 CT45A2 OR5I1 DUSP1 TMEM184C ATP6V1C1 RPS19BP1 COLGALT1 FCGR2A MEA1 PFN2 EIF2B4 FANCG COPS9 CT45A9 HMCES OR9Q2 APEX1 WDHD1 LARP4 MSH6 ASS1 DEFB126 NPIPB4 CDH18 OR2L8 ACTN4 EPHB4 EIF4E2 ATP6V1E1 ANO3 CCDC167 OR51F1 DGCR6 ZNF121 SLC7A5 PRP4K OR2B3 CSE1L TAS2R10 TRIM49B OR13F1 AMY1A SBF1 RBBP6 SREBF1 CSRNP1 BCAS2 OR14J1 SET ZNF496 TGM2 CLEC16A DPY19L4
Column: 41598_2024_63804_MOESM3_ESM.xlsx-MDA-MB-231_24_hours_p_i-Gene_Symbol

Genes (62): OR5B2 SUCNR1 MINAR2 TMEM207 DEFB126 CASP12 DEFB114 CDH23 GPR63 OR1S2 OR11H7 ADAMTS16 MRAS MT-ND3 MECOM OR4Q3 ADGB TRIM22 OR6C1 GPR141 DEFB125 OR4F17 CLDN17 OR2J2 OR1S1 NDST3 OR10J5 CDH18 DGCR6 FUOM OR5I1 CD53 POSTN C8orf88 PPP1R1B ADAMTS19 OR11H1 OR10Z1 PKHD1L1 OR2M7 LRRC34 OR11H12 ARHGAP30 OR14A16 OR4N5 TTC6 RIC8A CLEC2A ACCSL CCDC22 EPHB6 CHRFAM7A ADAM29 OR2L8 LRRC8E OR4K1 PTK2B ERG MAN2B1 STK31 OR5V1 PLCZ1
Column: 41598_2024_63804_MOESM3_ESM.xlsx-HCC1937_24_hours_p_i-Gene_Symbol

Genes (21): DEFB114 OR2J2 DEFB126 OR1S1 OR10J5 OR4F17 MECOM CDH18 GPR141 OR2M7 TTC6 OR5V1 ADAMTS19 ADGB OR5I1 OR4Q3 OR2L8 OR11H1 STK31 CHRFAM7A OR1S2
Column: 41598_2024_63804_MOESM4_ESM.xlsx-Foglio1-Common_UP-regulated_DEGs

Genes (30): GBP3 LRATD1 IFIT1 UBE2L6 PSMB9 IFIH1 ISG15 UBA7 RIGI NR4A3 TNFAIP3 IRF9 OAS1 NOTCH4 IFIT3 NR4A1 IFI6 PARP9 IFI27 ARSA EGR1 CCNL1 JUN SHFL IFIT2 EGR2 PARP14 IQCJ PARP12 SAMD9
Column: 41598_2024_63804_MOESM5_ESM.xlsx-MCF7_7_days_p_i-Gene_Symbol

Paper: PMC11161491
